Paper: PMC7265065
Source: Rummagene, which extracts columns of genes from supplementary tables. Genes are given as human symbols even where the study used another organism, and not in the table's order.

Column: mmc2.xlsx-DEGs-Protein-coding_genes_with_expression_changes_of_1_5_or_-1_5_fold_between_H1_4K85A_and_WT_SCC35_cells
Caption: Supplementary data 2
Genes (434): ABCA7, ABCB6, ABCC3, ABHD12B, ABI3BP, ACAA2, ACCS, ACTBL2, ADAM11, ADAM8, ADAMTS13, ADAMTS4, ADAMTS7, ADAT3, AGAP6, AGAP9, ALG6, ALKBH6, ALS2CL, ANKHD1, ANKRD13D, ANO1, ANOS1, ANXA10, ANXA2R, AP1G2, APCDD1L, AR, ARFGEF3, ARHGAP31, ARHGAP33, ARHGAP45, ARHGEF19, ARL17A, ARMC2, ARTN, ASAH2, ATAT1, ATF7IP2, ATG16L2, ATP2C2, BIN1, BRCA1, BRCA2, BRICD5, BTBD19, C15orf62, C1orf56, C5, CAPS2, CARD16, CASP10, CATSPER2, CAVIN4, CBARP, CCDC120, CCDC146, CCDC167, CCDC39, CCDC40, CCDC78, CCDC88B, CCDC9B, CCL2, CCNL2, CDK10, CDK11A, CERKL, CES4A, CGREF1, CHGB, CHTF18, CLK2, CLSTN3, CNTNAP3B, COL7A1, CORO6, CPEB3, CRMP1, CSF3, CYB5D1, CYP39A1, CYTH2, CYTH4, D2HGDH, DDR2, DDTL, DDX39B, DDX47, DENND6B, DEPP1, DFFB, DMTN, DNAH1, DNHD1, DNM3, DOK3, DRC11, DRC3, DRP2, DUSP9, DYNLT2, DYRK1B, ECHDC2, EFS, EGLN2, EID2B, EIF4A1, EME2, ENGASE, ENKUR, ENO3, ENPP1, ENTPD3, EPHA5, EPHX4, EPS8L2, ERVK3-1, EVA1B, EXD3, FAHD2B, FAM193B, FAM222A, FAM227A, FAM241B, FARP1, FBF1, FBN1, FBXL15, FBXL6, FBXL8, FCGRT, FCHSD1, FHOD1, FLNB, FOXD2, FOXL2, FOXO1, FRS3, GABBR1, GABRE, GAD1, GATA2, GATD1, GBGT1, GBX2, GDPD5, GK, GLDC, GLI4, GLT8D2, GOLGA8A, GOLGA8B, GPC2, GPHRA, GPSM3, GPX3, GRHL3, GSTM4, GTF2H2, H1-4, H2BC9, H3C10, H4C8, HAP1, HCN3, HES2, HEXIM2, HEY1, HOXA13, HOXC4, HOXD9, HSF4, HSPA6, HTR1D, HYI, IFT27, IFTAP, IGFL1, IGFN1, IGIP, IGSF9, IL18BP, INCA1, IQCH, IRF9, ITGB3, JMJD7-PLA2G4B, KCNG1, KCNIP3, KCNIP4, KCNJ2, KIF17, KLHL17, KMT5C, KRTCAP2, LAMA2, LAMA5, LAMB2, LCAT, LEKR1, LEMD1, LENG8, LHX4, LIME1, LIPH, LMF1, LOXL3, LPAR2, LPAR5, LPIN3, LRP1, LRRC23, LRRC3, LTB4R, LTB4R2, LTBP4, LUM, LY6G5B, LY96, LYLDT1, MAMDC4, MAP3K12, MAPK13, MAPK8IP3, MAST3, MATR3, MCIDAS, MED12, METTL25, MFNG, MIB2, MICALL2, MILR1, MNMIP1, MNS1, MORN1, MRNIP, MROH1, MSH5, MT1G, MTRF1, MXRA8, MYEOV, MYH11, MYL5, MYO18A, NAT1, NBEAL2, NBPF20, NDOR1, NDRG2, NDRG4, NEBL, NEURL1, NGEF, NINL, NKD2, NLRP1, NMU, NOL12, NPEPL1, NPHP3, NPHP4, NPIPB4, NPIPB5, NPRL2, NR4A1, NRBP2, OCEL1, OGFOD2, OSBPL7, PABPC1L, PAM16, PAN2, PAOX, PARD6B, PARP3, PCDHB16, PEAR1, PGBD4, PGBD5, PGCKA1, PGGHG, PIERCE1, PIF1, PIGBOS1, PILRB, PLA2G6, PLAAT3, PLCH2, PLCL1, PLEC, PLEKHA7, PLEKHG5, PLXNA3, PLXNB3, PNKP, POU5F1, PPAN, PPM1K, PPP2R2C, PPT2, PRKD1, PRKG1, PROS1, PRR5, PSD, PTK7, PXMP2, RABL2A, RFESD, RHOV, RNF207, RNF32, ROBO3, RP1L1, RPL39, RPS29, RRAGD, RSKR, RTEL1, RTN4R, RYR3, S100A3, S100A8, SAA1, SALL4, SCG5, SDSL, SEC31B, SERPINB7, SFI1, SGK3, SGSM2, SHC3, SIRPB1, SIX5, SLC10A6, SLC16A13, SLC22A15, SLC24A1, SLC25A27, SLC25A53, SLC26A6, SLC37A1, SLC4A11, SLC4A3, SLC67A1, SLC9A3, SLC9A5, SLCO4A1, SLFN11, SMARCD3, SMPD3, SNCAIP, SPACA9, SPIN2B, SPINK5, SPON1, SPPL2B, SPTBN5, SRCIN1, SRRM2, SS18L1, ST6GAL1, STAP2, STARD8, STC1, STEAP1B, STX11, SUSD2, TAGLN, TBX19, TCIRG1, TECPR1, TEPSIN, THTPA, TMEM198, TMEM25, TNFRSF11B, TNFRSF14, TNFRSF25, TNFSF8, TPM2, TPPP, TRIM36, TRIM62, TRIM66, TRIM9, TRMT44, TRPM4, TRPV1, TRPV3, TSNARE1, TSSK4, TTLL3, TTN, TUBGCP6, TYW1B, UBA7, UCN2, UPK1B, UQCRHL, VARS2, WASF3, WDR45, WDR83, WDR90, WNT3A, YJEFN3, ZDHHC11, ZNF224, ZNF23, ZNF333, ZNF419, ZNF446, ZNF502, ZNF525, ZNF570, ZNF577, ZNF589, ZNF615, ZNF624, ZNF653, ZNF658, ZNF669, ZNF70, ZNF784, ZNF81, ZNF841, ZNF852, ZNG1F, ZSCAN2
